Paper: PMC13647478
Source: Rummagene, which extracts columns of genes from supplementary tables. Genes are given as human symbols even where the study used another organism, and not in the table's order.

Column: EJI-56-e70287-s002.xlsx-Supplemental_Table_1-Unnamed_4
Genes (272): VSIG4 HLA-DQB1 BTLA ADA BCL6 TOX S100A12 EGR1 RGS1 CD3E LY86 CST7 HLA-A BCL2A1 CD6 CCL22 HLA-DPA1 FYB1 LYN CCL3 TNFRSF1B CXCL10 CD109 S1PR1 CD247 CD1B IKZF3 GIMAP7 POU2AF1 FN1 JCHAIN FOXO1 NRP1 IL4R DUSP4 ITK CD226 SPOCK2 CD244 IER3 IFITM2 C1QB TNFSF13B CD37 FOXP3 STAT3 KLRF1 KLRK1 CD48 YBX3 XBP1 IFIT3 LGALS9 LGALS1 CCND2 SPP1 TNFSF10 CLEC4E GAPDH IRF8 CXCL2 HLA-DRB3 ITGAM SATB1 BHLHE40 GZMA CD79A NCR3 CD33 LAT KLRC1 CCL2 TLR7 LAG3 RNASE6 MYC PIK3AP1 GAB2 GNLY IL18 ITGB2 VSIR JUN F13A1 CD40 IL15 HLA-DPB1 IFI44 FCER1A CD36 TBX21 IFNG ZNF683 VDR CCR5 IL23R KIR2DL1 STAT5A CD69 FTH1 CD8B CD28 TYROBP CD2 MZB1 CTSW PRF1 S100A9 IRF9 VPREB3 ICOS TNFSF8 NKG7 CD8A PTPRC CCL4 CD5 CD1A IFNGR1 LAMP3 SLC7A7 IL1RN HAVCR2 RPN2 RNASE2 LILRB4 VMO1 TCL1A GZMB MX1 BCL11B IL1B KLRC3 IL18R1 CXCL8 RUNX3 FOSB IL1R1 BIRC3 GZMK BIN2 QPCT BTG1 PCNA DPP4 TREM1 LAT2 IFNGR2 CXCL3 IKZF1 CD27 BAX CXCR5 RIPOR2 CASP5 RORA CD79B ITGA4 PRDM1 TGFBR3 VPS28 CCL5 IL18RAP IL7R FYN HLA-DRA HLA-DMA LEF1 CD44 SELPLG ICAM1 CD52 ENTPD1 LY6E PSEN1 CD4 CTLA4 PAX5 DUSP2 CDH1 CLEC10A DUSP1 CCR7 FLT3 CCR2 CD22 TMEM97 CD300A FCN1 CD86 FOSL1 THBD MS4A1 GIMAP2 CD163 ITGAE S100A10 IRF4 ITGAX TLR8 CXCR3 HLA-C CD24 TNFSF14 HLA-DQA1 FCER1G PECAM1 CXCL16 FAS TRIB2 IL32 SELL TNF AQP9 CLEC2D SNCA CD3G MYB CXCL9 PDIA6 NAMPT IRF7 PASK MGST1 LGALS3 FOXO3 VNN2 TNFSF13 PIK3IP1 CD14 FCGR3A IL3RA PDIA4 TRAT1 LAMP1 IL2RB DOCK8 ANXA5 IFITM3 IRF1 KLRD1 CD74 CTSD GZMH CD3D CD9 APOBEC3G HLA-DMB IL21R CXCR4 CCR1 ARL4C STAT4 TXK THBS1 KIR3DL1 HMGB2 VEGFA LCK EGR3 TLR2 ANXA1 CD63 CNOT2 LAP3 GNAI2 KLRB1 TGFBI BLNK LIPA IGBP1 MYO18A

Column: EJI-56-e70287-s002.xlsx-Supplemental_Table_2-Unnamed_3
Genes (228): S1PR1 IL7R GAPDH TMEM97 CLEC4E S100A12 IRF4 CD3D LEF1 CD69 CXCL3 LYN IL18R1 ANXA1 RUNX3 CD4 SELL CD274 CXCL9 CD36 BIRC3 ENTPD1 KLRB1 IL2RB CD109 KIT LIPA VDR NAMPT GZMA CCL19 BCL2A1 VEGFA RGS1 IL18 FOSB PRF1 VSIR PECAM1 BHLHE40 ARL4C CXCR3 CD14 IFI44 PIK3AP1 CD44 ICOS JUN THBS1 CCL2 LGALS1 CD86 FOXO1 TYROBP IL15 BCL11B CLEC10A RORA HAVCR2 CASP5 BLNK SATB1 CCND2 IRF7 MYC SPP1 GIMAP7 IFITM3 TCL1A IL23R HLA-DQA1 ITGB2 FOXO3 CD8B TGFBI FLT3 HLA-DMB HLA-A ITK CCL22 TRIB2 CLEC2D FYN KLRK1 CXCL2 XBP1 LY6E BTG1 TNFSF8 DPP4 KLRC3 MZB1 CD80 IL1RN RNASE2 DUSP1 SOCS2 C1QB ICAM1 PIK3IP1 SELPLG S100A9 IFITM2 HLA-DMA FYB1 STAT4 HLA-DQB1 ADA LY86 GZMB FOSL1 HLA-DRB3 CD33 TLR8 CD163 CD74 IER3 PCNA C1QA CCR7 CCL4 DUSP4 CCR6 AQP9 RPN2 MYB LAP3 CD226 CCL3 EBI3 FTH1 IRF1 ITGAX HLA-DPA1 CDH1 HLA-DPB1 MCM4 CXCL8 CD247 FCER1A LGALS9 PRDM1 TOX F13A1 JCHAIN MMP12 CXCL16 ITGA4 LAMP1 CD8A CD3G LAT2 GZMK CTLA4 CXCR4 S100A10 IL1B TLR2 ANXA5 SNCA IFIT3 LAMP3 GNLY TREM1 HLA-DRA CTSW TNF KLRC1 GNAI2 FAS IKZF1 IRF9 FCN1 IL3RA THBD LAT CD52 CD1B BCL6 CD200 CD5 RNASE6 EGR1 BTLA CD6 YBX3 IRF8 STAT5A IL21R PDIA6 IL1R1 FCER1G CCL5 DUSP2 SLC7A7 CD2 IFNGR2 CD9 GIMAP2 CD40 FCGR3A MGST1 LILRB4 HLA-C TNFRSF1B CD3E ITGAE MYO18A TNFSF13B CD48 VMO1 LGALS3 IL32 MX1 TLR7 NKG7 FN1 NRP1 VSIG4 CST7 ITGAM CD1A TNFSF13 TRAT1 QPCT CD37 LCK CD63

Column: EJI-56-e70287-s002.xlsx-Supplemental_Table_3-Unnamed_3
Genes (42): CD69 HLA-DQA1 CCL5 CD63 LAP3 DUSP1 CXCR4 PIK3IP1 GAPDH HLA-C ITGAX IL2RB CD74 DUSP4 LYN RGS1 PRDM1 ITGB7 ITGB2 HLA-A CD86 BCL2A1 CD37 FCER2 IFI44 IRF9 ENTPD1 SATB1 LGALS3 ANXA5 HLA-DRB3 TOX CXCR3 TNFRSF17 BTG1 LGALS1 MX1 LY6E NT5E S100A10 HLA-DPB1 CD79A

Column: EJI-56-e70287-s002.xlsx-Supplemental_Table_4-Unnamed_4
Genes (210): IL21R IRF4 CD48 DUSP2 TRIB2 GIMAP7 APOBEC3G FCGR3A ITGAX HLA-DPA1 ITGAM HLA-DMB LAG3 TYMS KLRG1 FYB1 SATB1 THEMIS MAF CCL3 STAT3 HLA-DPB1 BHLHE40 CCL5 HAVCR2 CTSW CNOT2 MYC KLRC1 LY6E HLA-C CCR5 CCR7 CXCL13 ISG15 ICAM1 HMMR CXCR3 PRDM1 LIPA TYROBP KIR3DL1 TXK IL23R BCL11B CD63 IFNGR1 CD8B TNFSF10 CD300A CD4 XBP1 TIGIT CCNB1 HLA-DQA1 ARL4C FOXO1 MYO18A ITGAE GNLY FOXO3 TBX21 RORA ITK CD6 IFNG ZNF683 CST7 MX1 IRF8 DUSP1 TNFSF8 GZMB CCND2 S1PR1 RUNX3 PIK3AP1 ITGA1 VSIR SELPLG CD37 FYN BIRC3 ANXA1 TMEM97 BAX PDIA4 ENTPD1 CD3G HLA-DRB3 F5 HLA-DMA MCM2 IL18RAP KIR2DL1 GIMAP2 NR3C1 CXCR6 JUN IL7R PASK GAPDH CD8A CD226 NCR3 RPN2 BIN2 RIPOR2 IL32 CASP5 STAT4 IFIT3 NINJ2 PDIA6 IFITM3 KLRF1 TK1 TRAT1 CTLA4 GZMH ITGB2 ICOS CBLB CD244 FOXP3 IKZF3 LAMP1 GZMA IFITM2 IKZF1 LCK GNAI2 HLA-DRA KLRD1 TGFBR3 IL1R1 LAP3 KLRB1 CD247 KLRC3 IFI44 PIK3IP1 FCER1G KLRK1 CD2 IL18R1 HLA-DQB1 PCNA ITGAL ANXA5 TOX SELL CCL4 LAT IL2RA CD28 MKI67 SPOCK2 PTTG2 LEF1 S100A10 ADA PTPRC CD52 CD74 LYN PRF1 LGALS3 RGS1 BCL6 IRF9 NAMPT CHI3L2 CD5 GZMK HMGB2 LAT2 DUSP4 UBE2C DOCK8 CD44 ITGA4 CD3E BTG1 BCL2 CLEC2D IRF1 CXCR4 DPP4 CD69 LAIR2 PCLAF TNFRSF1B FOSB IL2RB YBX3 IKZF2 FAS TOP2A LGALS1 AURKB CD3D B3GAT1 CD27 BCL2A1 IL4R MCM4 NKG7 MYB HLA-A

Column: EJI-56-e70287-s002.xlsx-Supplemental_Table_9-Supplemental_Table_9_BD_Biosciences_Human_Immune_Response_Panel_and_supplemental_genes_targeted
Genes (456): GLG1 HLA-A FCN1 FYN TMEM97 CTSD NT5E IL10 IL33 CD34 SELL F13A1 FYB1 ITGAL PRF1 IL7R TNFRSF13C CD247 RPN2 PDCD1 CX3CR1 HLA-DRA TGFB3 FOXO1 CD3E MYB IL6R MS4A1 TYK2 BAX COLQ MZB1 BTLA SLAMF6 BPI S100A9 FCER1G IL3 TRIB2 CD79A GZMM KLRD1 LRRC32 CD160 TNFSF13B IL2 CD52 VPREB3 TGFBR3 NAMPT LIF CXCL5 IL31 ISG15 LGALS3 ELANE HLA-DPB1 BCL6 S100A12 FASLG SOCS2 BTG1 IL18RAP IL23R CXCL3 IL21 DEFA4 TREM1 TNFSF10 CCL20 CD300A HLA-C ARG1 CCR5 IL9R TNFRSF17 IRF8 CXCL10 SEMA7A CCL22 IL22 LGALS1 ITGAX TNF IRF4 LY86 FTH1 AURKB NCR3 CD226 CCL19 LILRB4 IL1RN MYO18A TNFSF8 KLRC1 IKZF1 TLR2 CD24 TGFB1 HMGB2 THBS1 ITK CD80 GZMK IL2RA SLC25A37 PRDM1 THEMIS GAB2 TOP2A EBF1 CD48 CCND2 CD3G KCNE3 VPS28 CCR6 PYCR1 IL12A IRF1 LAMP1 FOXP3 CHI3L2 CD109 CXCL1 IL15RA STAT3 MME EGR1 RGS1 PDIA6 IL4 PIK3IP1 SELPLG JUNB IL1B CD2 CD6 STAT5A LTA KLRC3 CMKLR1 IL13 GATA3 TGFBI HAVCR2 CLEC4E TCF4 HMMR KLRK1 IER5 CXCL11 DPP4 FOSB SPOCK2 BIRC3 LCK CXCL8 CCL13 CD8A CD1C CD44 BLNK IL32 POU2AF1 VEGFA TNFRSF1B MCM4 LAT2 HLA-DMA IL12RB1 IL21R SNCA CPA3 CD27 GAPDH GHR APOE TXK CLEC2D CD3D GZMB VDR CD86 QPCT NIBAN3 MCM2 CXCR6 CD36 TLR7 ITGA1 BHLHE40 CD8B VNN2 JUN B3GAT1 CNTNAP3 KLRF1 RIPOR2 CD79B IL1R1 TBX21 PIK3AP1 TCL1A CXCR4 IL4R KLRG1 HLA-DQB1 IRF7 CXCR3 IL25 RNASE6 CD209 LAG3 ATF6B FAS GIMAP2 CNOT2 CXCR2 CCL17 JCHAIN CD28 IRF2 DUSP4 PECAM1 CD5 IFITM2 TLR9 ITGB2 IFNG IL12RB2 C1QA IL3RA VSIR EGR3 MMP12 LY6E IL18R1 IFIT1 IFIT3 CD70 CTSW CXCR1 CCR2 TRAT1 STAT6 CXCL2 FOSL1 CD14 DOCK8 FLT3 CR2 CD7 IRF9 CCR4 LAMP3 DUSP2 TYMS ANXA5 PAX5 EPX PTTG2 CCR9 CD37 GZMH IFNA1 CD38 UBE2C CD33 PTPRC PCLAF TOX FOXO3 FCGR3A PCNA HLA-DQA1 PASK BCL11B ADGRE1 FBXO22 TNFSF14 GZMA THBD TNFRSF18 CXCR5 VSIG4 ARL4C MMP9 IKZF2 BCL2 CD200 ZAP70 ALAS2 MKI67 TPSAB1 CD274 BLK ICOS AQP9 PTGDR2 C1QB CTSG PMCH CST7 ZBED2 OAS1 CHI3L1 DEFA3 HLA-DPA1 SATB1 DUSP1 IFITM3 CCL5 CCR1 CLEC10A AZU1 NRP1 IL33R CSF2 CCR7 IL17A CLC LAT GIMAP7 BCL2A1 AIM2 HLA-DRB3 RORC BIN2 GIMAP5 CD244 CD40 TYROBP CASP3 NCAM1 AOC3 ITGA4 TNFSF13 ANXA1 CXCL13 MX1 KLRC4 NKG7 IL5 CD63 F5 TNFRSF8 IKZF3 KLRB1 ENTPD1 CEACAM8 CLEC4D LGALS9 MITF CASP5 SLC7A7 BATF GNAI2 ADGRG3 KIT XBP1 KDELR1 CXCL9 FN1 IFI44 CD1B CD72 RORA CTLA4 SLAMF1 IFNGR1 CCL3 LIPA CD4 NR3C1 YBX3 IRF3 TK1 XCL1 FOXP1 S100A10 ICAM1 ITGAE CD40LG CCR3 CD22 ITGB7 IFNGR2 IL17F TNFRSF9 STAT1 PI3 CMTM2 FUT4 RUNX3 IL6 IER3 TIGIT EOMES ZBTB16 LYN SPP1 HLA-DMB CCL1 IL9 CBLB CCR8 MGST1 TSPAN32 KIR3DL1 CDH1 ZNF683 TNFRSF4 IL1R2 APOBEC3G CCR10 S1PR1 CCL4 MAF CD74 NINJ2 ITGAM IL15 IGBP1 VMO1 PDIA4 RNASE2 CD9 GNLY ADA CD1A LAIR2 PSEN1 IL2RB FCER2 TNFRSF25 FCER1A TLR8 LEF1 TCF7 STAT4 BACH2 CCL2 CXCL16 LAP3 IKZF4 MYC CCNB1 CD69 IL18 CD163 KIR2DL1 LTB EBI3 CSF3
